Paper: PMC11460225
Source: Rummagene, which extracts columns of genes from supplementary tables. Genes are given as human symbols even where the study used another organism, and not in the table's order.

Column: 12974_2024_3224_MOESM13_ESM.docx-0-Antigen
Genes (12): CCR6, CD19, CD4, CD44, CD8A, CXCR5, CXCR6, IL10, IL17A, IL7R, SELL, TNF
